Gene lists read by software from the paper's tables and supplementary files (Rummagene). Names were converted to human gene symbols, whatever the organism studied; row order is not kept.

Genes (15): FAU, RPS13, RPS15, RPS16, RPS17, RPS19, RPS20, RPS21, RPS23, RPS24, RPS25, RPS26, RPS27, RPS28, RPS29
Column: cir-25-0625_table_s3_supps3.pdf-0-ID

Paper: PMC12767546
